Paper: PMC11694080
Gene lists read by software from the paper's tables and supplementary files (Rummagene). Names were converted to human gene symbols, whatever the organism studied; row order is not kept.

Column: ADHM-14-0-s001.pdf-0-Primer_name
Genes (19): FASN TNF LDLR SUCNR1 IL12B GPR132 PDCD1LG2 PFKFB3 IL10 SCARB1 HMGCR RPLP0 PTGS2 CYBB HIF1A IL10RA NOS2 CD274 TLR4
